Paper: PMC9243202
Gene lists read by software from the paper's tables and supplementary files (Rummagene). Names were converted to human gene symbols, whatever the organism studied; row order is not kept.

Column: 13238_2022_914_MOESM2_ESM.xlsx-Cell_cycle_process-Unnamed_1
Caption: Supplementary file2 (XLSX 119 kb)
Genes (77): SPDL1, RB1, MCM2, PSMG2, PLK1, POLDIP2, CUL5, SEH1L, NSL1, CDC27, SPC25, ROCK2, ZW10, CENPH, NAA10, SNX9, SPAG5, CDKN2A, ANAPC7, CHMP1A, CHMP5, RPS6KB1, KIF22, DCTN6, UBE2S, PSME1, TACC3, ANK3, MRE11, LIG1, CCNB1, CHEK1, KIFC1, SMC5, KIF4A, CUL3, ZWILCH, AURKA, CIT, DLGAP5, RHOC, PDS5A, CUL1, MIS12, ROCK1, RPTOR, KDM8, KIF2C, ANAPC5, NCAPH2, RTF2, TTK, CHEK2, ANLN, PSME2, CUL2, PPME1, STAG2, ATM, BUB1B, PPP1R10, CDK16, ANAPC4, RAD51C, FLNA, INTS3, NCAPD3, NCAPD2, GOLGA2, PCID2, IK, NCAPH, FANCD2, POLA1, KATNB1, RINT1, PRC1
